Paper: PMC10802918
Source: Rummagene, which extracts columns of genes from supplementary tables. Genes are given as human symbols even where the study used another organism, and not in the table's order.

Column: KONI_10_1966969.nxml-Table_2-Acronym
Genes (20): VIM, HSPB1, TUBB, GAPDH, HSPD1, NPM1, ENO1, STMN1, CALR, DENND4A, TUBA1C, CNN3, UNG, CKB, PDLIM1, TPI1, ACTB, PDIA6, PARK7, UCHL1
